Gene lists read by software from the paper's tables and supplementary files (Rummagene). Names were converted to human gene symbols, whatever the organism studied; row order is not kept.

Genes (6): APC AR BRCA1 CCND2 EGFR FGFR1
Column: 40164_2019_148_MOESM1_ESM.docx-0-Gene
Caption: followed by afatinib. cfDNA droplet digital PCR identified the EGFR T790M resistance mutation (Fig. **1**)  Additional file 1. Supplementary figures and tables

Paper: PMC6788107
